Paper: PMC10635180
Source: Rummagene, which extracts columns of genes from supplementary tables. Genes are given as human symbols even where the study used another organism, and not in the table's order.

Column: media-2.xlsx-ST5-Unnamed_12; media-2.xlsx-ST5-Unnamed_14
Caption: in the MGBB as of May 11, 2023 (Figure 1a, Supplemental Information Figure 1, **Supplemental Table 1**)
Genes (14): HBB, MSH2, MYH7, PTEN, PKD1, COL1A1, FBN1, MYBPC3, CFTR, NF1, APC, BRCA1, TTN, PKD2

Column: media-2.xlsx-ST6-Unnamed_18; media-2.xlsx-ST6-Unnamed_20
Caption: in the MGBB as of May 11, 2023 (Figure 1a, Supplemental Information Figure 1, **Supplemental Table 1**)
Genes (34): CFTR, ABCG2, MUC5B, IRF4, FGF7, UGT1A4, HBB, SLC45A2, WNT7B, HLA-DQB1, MSMB, PCSK9, GC, RSRP1, SCN10A, HNF1B, CYP2R1, FTO, ABO, HLA-DRB1, HLA-B, HFE, HLA-C, APOE, OR51B4, PNPLA3, FUT2, TCF7L2, F5, VILL, MAU2, TSBP1, RALY, ZPR1
